Paper: PMC12521598
Gene lists read by software from the paper's tables and supplementary files (Rummagene). Names were converted to human gene symbols, whatever the organism studied; row order is not kept.

Column: 41598_2025_Article_19813.nxml-Table_1-Gene
Genes (89): THBS1, RNFT1, SEC16A, BOK, DNAJB9, ABCA7, MAN1C1, TMCO1, PTPN2, PDIA3, MAN1A1, CTH, ERP44, ATP2A3, DNAJC3, SRPX, EDEM1, FBXO17, NOD2, BAK1, NR1H3, RNFT2, TMTC3, MAN1A2, CLGN, FCGR2B, PPP2CB, ERLIN1, CFTR, AMFR, AIFM1, CCDC47, ABL1, SDF2L1, GORASP2, NUPR1, BCL2, ANKS4B, MBTPS2, NGLY1, ATP2A2, SELENOK, UBXN1, RNF103, SEL1L, TMEM33, PMAIP1, MARCKS, CAV1, SESN2, ERLIN2, PDIA6, TMTC4, PML, PPP1R15B, PARP16, P4HB, PDIA4, RCN3, SEC61B, TNFRSF10B, EIF2AK3, FAM8A1, MANF, TMUB2, UBQLN1, BAX, HSPA5, CLU, NOD1, DDIT3, CREB3L3, DERL3, LPCAT3, CALR, NRBF2, HYOU1, CXCL8, PIK3R1, ALOX5, NCK2, BCAP31, UBA5, RNF185, AQP11, APAF1, UFL1, TRIB3, UFM1

Column: 41598_2025_19813_MOESM1_ESM.docx-5-DERL3
Genes (21): CARD9, DNAJB9, GPS1, CFTR, EVA1C, SLC26A8, NHERF1, DNAJC5, SLC4A7, RIPK2, EDEM1, UBE2J1, XBP1, HM13, DERL2, ERLEC1, NOD1, DERL1, SEL1L, OS9, NOTCH1
